Paper: PMC7039049
Source: Rummagene, which extracts columns of genes from supplementary tables. Genes are given as human symbols even where the study used another organism, and not in the table's order.

Column: v1.xml-Table_2-Well
Genes (7): C12orf57, C7, NUCLEOLIN, NDUFA6, SUPT20H, TBL1XR1, DIO2
